Source: Rummagene, which extracts columns of genes from supplementary tables. Genes are given as human symbols even where the study used another organism, and not in the table's order.

Genes (2386): A2ML1, A4GALT, AARS1, ABAT, ABCA12, ABCA7, ABCB11, ABCB8, ABCC9, ABCF1, ABCG1, ABHD17A, ABHD3, ABHD5, ABI1, ABI3, ABITRAM, ABL2, ABLIM2, ABLIM3, ABTB1, ABTB3, ACAP3, ACBD3, ACHE, ACKR3, ACOT7, ACOT8, ACOT9, ACP1, ACP7, ACTA1, ACTB, ACTG1, ACTN1, ACTN4, ACTR10, ACTR3, ACY3, ADAM15, ADAM33, ADAM8, ADAM9, ADAMTS1, ADAMTS14, ADAMTS18, ADAMTS4, ADAMTS6, ADAMTSL2, ADAMTSL5, ADCK5, ADD1, ADGRA1, ADGRB1, ADGRE5, ADGRF5, ADI1, ADIPOR1, ADK, ADM, ADPRH, ADRA2C, ADRB2, AEN, AFAP1L2, AFDN, AFMID, AFTPH, AGAP3, AGO4, AGPAT2, AGPAT5, AGRN, AHNAK2, AHRR, AIDA, AIP, AIRE, AJUBA, AK1, AKAP10, AKAP17A, AKAP8, AKAP8L, AKIRIN1, AKIRIN2, AKT1S1, ALCAM, ALDH3B1, ALG14, ALKBH1, ALKBH7, ALPG, ALPI, ALPL, ALS2CL, AMD1, AMFR, AMOTL1, AMOTL2, AMPD3, ANAPC13, ANGPTL4, ANKLE2, ANKRD13A, ANKRD13C, ANKRD9, ANKZF1, ANO1, ANO9, ANXA1, ANXA11, ANXA2, ANXA3, ANXA5, AOC1, AP3S1, AP5Z1, APBA3, APBB1, APC2, APOA1, APOBR, APOE, APP, AQP1, AQP3, ARAP2, ARC, ARF1, ARF4, ARFGAP1, ARFRP1, ARHGAP22, ARHGAP42, ARHGAP45, ARHGDIA, ARHGDIG, ARHGEF1, ARHGEF10L, ARHGEF16, ARHGEF18, ARHGEF2, ARHGEF4, ARHGEF5, ARID3A, ARIH2, ARK2N, ARL4A, ARL8B, ARLN, ARMCX3, ARPC1A, ARPC1B, ARPC5L, ARRDC1, ARRDC2, ARSK, ASAP2, ASB6, ASCL2, ASNS, ASPG, ASPNAT, ASS1, ASTL, ATAD3B, ATF3, ATF4, ATF6, ATG101, ATG12, ATG13, ATG14, ATG16L1, ATG2A, ATG4A, ATG4B, ATG4D, ATG9B, ATL3, ATOSB, ATOX1, ATP13A2, ATP1A3, ATP1B2, ATP1B3, ATP2A3, ATP2C2, ATP6AP1, ATP6V0B, ATP6V0D1, ATP6V0E1, ATP6V1A, ATP6V1B1, ATP6V1C1, ATP6V1D, ATP6V1E1, ATP6V1G1, ATP6V1H, ATP8B2, ATP9B, AUP1, AVPI1, AXL, AZGP1, B2M, B3GALT4, B3GNT3, B4GALNT3, B4GALT4, BACH1, BAIAP2, BAIAP2L2, BAIAP3, BAMBI, BATF2, BBLN, BBS12, BCAP31, BCAR1, BCAR3, BCAS4, BCL2A1, BCL2L1, BCL6B, BCL7B, BECN1, BEST2, BGN, BHLHE40, BICDL1, BIK, BIRC2, BIRC3, BLCAP, BLVRB, BLZF1, BMAL2, BMI1, BMP1, BMP2, BMP2K, BMP6, BNIP3L, BNIPL, BORCS6, BRAP, BRD2, BRI3, BRMS1, BROX, BRPF1, BSDC1, BSG, BTBD10, BTBD3, BTG1, BZW1, C11orf68, C11orf96, C12orf56, C1QTNF1, C1orf115, C1orf116, C1orf21, C2orf42, C3, C3orf52, C5AR2, C6orf132, C6orf15, C7orf57, CA2, CA4, CA7, CAB39, CAB39L, CACFD1, CACNA1G, CACNA1H, CACNA1I, CACNB1, CADM3, CALB1, CALCOCO1, CALCOCO2, CALHM3, CALM1, CALM2, CALML5, CAMK1G, CAMK2B, CAMK2N1, CAMSAP3, CAP1, CAPG, CAPN1, CAPN15, CAPRIN2, CAPZA1, CAPZA2, CARD10, CARMIL3, CARNS1, CARS1, CARS2, CASKIN2, CASP4, CASP9, CBARP, CBFA2T3, CBX4, CCDC126, CCDC127, CCDC141, CCDC142, CCDC69, CCDC71L, CCDC80, CCDC85C, CCDC88B, CCDC9, CCDC93, CCIN, CCL26, CCND1, CCND3, CCNDBP1, CCNL1, CCNL2, CCRL2, CD151, CD22, CD274, CD2AP, CD2BP2, CD300C, CD55, CD59, CD63, CD7, CD79A, CD81, CD83, CD9, CDA, CDC34, CDC37, CDC42, CDC42EP1, CDC42EP2, CDC42SE1, CDCP1, CDH11, CDH15, CDHR5, CDK13, CDKN1A, CDKN1C, CDR2L, CDV3, CEACAM5, CEACAM6, CEACAM7, CEBPB, CEMIP, CENPT, CEP131, CEP170B, CERCAM, CES2, CFAP20DC, CFAP74, CFD, CFL1, CFLAR, CGN, CGNL1, CHAC1, CHD1, CHFR, CHGA, CHIC2, CHMP1A, CHMP1B, CHMP2A, CHMP2B, CHMP4C, CHMP5, CHP1, CHPF2, CHRD, CHRNA4, CHRNA7, CHST15, CHST3, CHST8, CHUK, CHURC1, CIAPIN1, CIART, CIB1, CIRBP, CITED1, CITED2, CKB, CKM, CLC, CLCF1, CLCN7, CLDN12, CLDN14, CLDN4, CLDN7, CLDND1, CLIC1, CLIC3, CLIC4, CLIC5, CLIP1, CLIP4, CLK1, CLK3, CLMP, CLN5, CLTA, CLTB, CLU, CMKLR2, CNFN, CNKSR1, CNN1, CNN3, CNOT12, CNPPD1, CNST, COL11A2, COL17A1, COL1A1, COL1A2, COL20A1, COL4A6, COL6A1, COL9A3, COLEC12, COMMD3, COMP, COPB1, COPE, COQ10B, CORO1C, COX19, COX6A1, COX6B2, COXFA4L3, CPA4, CPAMD8, CPEB2, CPEB4, CPLX1, CPNE6, CPNE8, CPNE9, CPSF1, CPTP, CRABP2, CRB2, CRB3, CRCP, CRCT1, CREB3, CREBRF, CREG1, CRK, CRLF1, CRTAC1, CRYBA2, CRYBG2, CSF1, CSF2, CSNK1A1, CSNK1D, CSNK1E, CSPG4, CSRNP1, CSRP1, CST3, CST6, CSTA, CSTB, CTDP1, CTDSP2, CTH, CTIF, CTNS, CTSA, CTSB, CTSD, CTSS, CTSV, CTTN, CWH43, CXCL1, CXCL2, CXCL3, CXCL5, CXXC1, CXXC5, CYB561D2, CYB5R1, CYB5R2, CYBRD1, CYLD, CYP27C1, CYP4F2, CYP4F22, CYSRT1, CYTH1, CYTH2, CYTH3, DACT3, DAGLB, DAPK3, DAPP1, DAW1, DBNDD2, DBP, DCAF15, DDA1, DDAH2, DDIT3, DDR1, DDR2, DDX17, DDX5, DDX60, DDX60L, DEAF1, DECR1, DEDD2, DEF8, DENND1C, DENND2C, DEPP1, DES, DESI2, DGAT1, DGCR2, DGKA, DGKI, DGKQ, DHRS7, DHRS9, DHX38, DHX8, DIO3, DKK1, DLL1, DLL4, DLST, DLX3, DMKN, DNAH11, DNAH17, DNAJB1, DNAJB6, DNAJB9, DNAJC1, DNAJC5, DNAJC6, DNASE1L2, DNASE2, DNM2, DNTTIP1, DNTTIP2, DOK7, DPEP1, DPH3, DPP9, DPYSL2, DRAP1, DRGX, DSC2, DSP, DSTN, DTX3L, DUSP1, DUSP10, DUSP11, DUSP2, DUSP28, DUSP3, DUSP4, DUSP5, DUSP7, DUSP8, DVL1, DYNC1LI2, DYNLRB1, DYRK1A, DYRK2, EAF1, ECE1, ECM1, EDN1, EDN2, EEF1A2, EEF1D, EEIG1, EFHD2, EFNA1, EFNA2, EFNB1, EFR3B, EFS, EGR1, EGR3, EHBP1L1, EHD1, EHD4, EHF, EID2, EIF1, EIF1AD, EIF1AX, EIF4A2, EIF4E2, EIF5A2, ELAPOR1, ELF1, ELF3, ELF4, ELFN1, ELL, ELL2, ELOB, ELOC, ELOF1, ELOVL1, ELOVL4, EMC3, EME2, EML1, EML2, EMP1, EMP3, ENC1, ENPP4, ENTPD6, ENTPD8, EPB41L3, EPB41L5, EPHA2, EPHB3, EPHX4, EPN1, EPS8L1, EPS8L2, EPX, ERBB3, EREG, ERFE, ERRFI1, ESAM, ESM1, ESPN, ESPNL, ESRRA, ESYT2, ETHE1, ETS1, ETS2, EVPL, EXOC1, EXOSC4, EXT1, EXTL1, EZR, F11R, F3, FA2H, FABP3, FADS3, FAM114A1, FAM117A, FAM131A, FAM171A2, FAM177A1, FAM25A, FAM32A, FAM50A, FAS, FASN, FASTKD5, FAT3, FBLN2, FBXL2, FBXL3, FBXL6, FBXO27, FBXO3, FBXO31, FBXO33, FBXO38, FBXO6, FBXO8, FBXW5, FCGRT, FCHO2, FCHSD1, FEM1C, FER, FER1L6, FERMT1, FERMT2, FGD6, FGF1, FGF19, FGF4, FGFR1, FGFR3, FGFRL1, FGR, FHIP2A, FHL2, FIBCD1, FKBP1A, FKBP2, FKBP8, FKBPL, FLCN, FLG, FLII, FLNA, FLNB, FLNC, FLT4, FMNL2, FN1, FN3KRP, FNIP1, FOLR3, FOS, FOSB, FOSL1, FOXA3, FOXJ1, FOXL1, FOXN2, FOXO3, FOXO4, FRMD6, FSCN1, FST, FSTL1, FSTL3, FTCD, FTH1, FTL, FTSJ1, FUT1, FUT3, FUT8, FXR2, FXYD3, FXYD5, FYRD1, FYTTD1, FZR1, GAB1, GABARAPL1, GABARAPL2, GABRD, GADD45A, GADD45B, GADD45G, GAK, GAL, GALE, GALNT12, GALNT9, GALP, GANC, GAS6, GAST, GATA2, GATA5, GATAD2A, GATC, GATD1, GBA1, GBX1, GCC1, GCH1, GCNA, GCNT3, GDF1, GDI1, GDPD2, GDPD5, GFAP, GFPT2, GHR, GIPC1, GIPR, GJA4, GJB2, GJB3, GJB4, GJB5, GLB1, GLB1L2, GLI2, GLMP, GLRX, GLRX3, GLTP, GLUD1, GM2A, GMEB2, GMIP, GMPR2, GNAO1, GNAS, GNB2, GNPNAT1, GNPTG, GOLGA2, GOLGA7, GOLM1, GOLPH3, GORAB, GORASP1, GPAT3, GPAT4, GPBP1L1, GPC1, GPR108, GPR153, GPR176, GPR20, GPRC5A, GPRC5B, GPSM1, GRAMD1B, GRAMD1C, GRAMD2B, GRB7, GREB1, GREB1L, GRHL1, GRHL3, GRIN1, GRIN2D, GRIN3B, GRK5, GRM4, GRN, GSAP, GSDMC, GSKIP, GSN, GSTO1, GTF2A2, GTF2B, GTF2IRD1, GTPBP2, GTPBP4, GUK1, GULP1, H1-0, H1-10, H2AC25, H3-3B, HAP1, HAPSTR1, HAS2, HBA1, HBA2, HBEGF, HBP1, HBZ, HCCS, HCN2, HDAC11, HDAC5, HDAC9, HDLBP, HECA, HECTD1, HECW2, HELZ2, HERC4, HERPUD1, HERPUD2, HES1, HES4, HES5, HIC2, HIGD1A, HINFP, HIP1R, HIPK3, HLA-C, HLA-E, HLA-F, HM13, HMCN2, HMGA1, HMGXB3, HMOX1, HMOX2, HNRNPH2, HOMER3, HPCAL4, HPS1, HPSE, HR, HRH1, HRH3, HRK, HS3ST1, HS3ST6, HSBP1, HSBP1L1, HSD11B2, HSD17B10, HSD3B1, HSF1, HSPA1A, HSPA1B, HSPA6, HSPB8, HTRA2, HTRA3, HUS1, HYAL1, HYCC1, HYCC2, ICAM1, ICAM5, ICOSLG, ID1, ID2, ID4, IDUA, IER2, IER3, IER5, IFFO2, IFI27, IFI35, IFI44, IFI6, IFIH1, IFIT1, IFIT3, IFITM10, IFNGR1, IFNLR1, IGBP1, IGF2, IGFBP1, IGFBP3, IGFBP6, IGHMBP2, IGLON5, IGSF3, IGSF9, IHH, IL11, IL13RA2, IL17C, IL17RA, IL1R2, IL1RN, IL20RB, IL23A, IL24, IL32, IL33R, IL36RN, IL6, IL6R, IL6ST, ILDR2, INF2, ING2, INHBB, INKA2, INO80B, INPP1, INPP5D, INPP5J, INPP5K, INSM1, INSM2, INSYN2B, IP6K1, IPMK, IQCE, IRF1, IRF3, IRF4, IRF5, IRF6, IRF7, IRF9, IRS2, IRX2, ISG15, ISG20, ISLR2, IST1, ITCH, ITGA2, ITGA3, ITGA5, ITGB1, ITGB1BP1, ITGB2, ITGB4, ITPK1, ITPKC, ITPR3, ITPRID2, ITSN2, IVL, IZUMO4, JAG2, JAK1, JMJD6, JOSD1, JUNB, JUND, JUP, KANK2, KAT2B, KAT5, KBTBD2, KCNA7, KCNG1, KCNH2, KCNJ12, KCNK1, KCNQ2, KCP, KCTD11, KCTD15, KCTD2, KCTD9, KDM4B, KDM5C, KDM7A, KEAP1, KHNYN, KIAA0040, KIAA0232, KIF13A, KIF1A, KIF1C, KIF26A, KIFC2, KIFC3, KISS1, KISS1R, KLC2, KLC3, KLF10, KLF11, KLF13, KLF3, KLF4, KLF6, KLF9, KLHDC8B, KLHL11, KLHL21, KLHL24, KLHL26, KLHL28, KLHL40, KLK1, KLK10, KLK11, KLK12, KLK14, KLK5, KLK6, KLK7, KLK8, KMT5A, KNDC1, KPNA7, KRT13, KRT14, KRT15, KRT16, KRT17, KRT18, KRT19, KRT34, KRT6A, KRT6B, KRT6C, KRT7, KRT79, KRT8, KRT81, KRT83, KRT86, KRT9, KRTAP2-3, LAD1, LAMA3, LAMB2, LAMB3, LAMC2, LAMP1, LAPTM5, LARP6, LATS2, LBH, LCE3D, LCN2, LCP1, LDAF1, LDLRAP1, LEMD3, LFNG, LGALS3, LGALS4, LGALS7B, LGALS9, LGALSL, LGI3, LIF, LIG4, LILRB2, LIM2, LIMA1, LIMS2, LINGO1, LIPH, LLGL2, LMF1, LMNA, LMNTD2, LMO7, LMTK1, LMTK2, LPCAT4, LPIN2, LRAT, LRATD2, LRCH4, LRFN4, LRP10, LRP4, LRPAP1, LRRC14, LRRC15, LRRC2, LRRC4B, LRRC8A, LRRFIP1, LRRFIP2, LRRN4CL, LSP1, LSR, LTA, LTBP3, LTF, LTK, LTN1, LTO1, LY6D, LY6E, LY6G6C, LYNX1, LYPD2, LYPD3, LYPLA2, LYSMD1, MAB21L4, MACO1, MAD1L1, MAD2L1BP, MAEA, MAF1, MAFA, MAFB, MAFF, MAFG, MAFK, MAL, MALL, MALT1, MAN2A1, MAN2B2, MAOA, MAP1LC3B, MAP2K1, MAP3K11, MAP3K6, MAP7D1, MAPK13, MAPK6, MAPK8IP2, MAPK8IP3, MAPKAPK3, MARK3, MARVELD3, MASP1, MAST4, MATK, MATN2, MB, MB21D2, MBD1, MBOAT2, MBP, MC5R, MCFD2, MCL1, MCOLN1, MCU, MDFI, MDGA1, MEAK7, MED15, MED18, MED21, MED29, MED8, MEGF6, MELTF, METRNL, MFGE8, MFSD12, MFSD2A, MGAM, MGAT4A, MGAT5, MGLL, MIB2, MICALL1, MICU1, MID1IP1, MIDN, MIEF2, MIMS1, MINDY2, MINK1, MISP, MKNK2, MKRN1, MLC1, MLF1, MLPH, MLXIPL, MMP1, MMP14, MMP15, MMP17, MOB2, MOB3C, MON1B, MORC3, MOSMO, MOSPD1, MPRIP, MPZL3, MRAS, MROH1, MROH6, MRPL32, MRPL55, MRTFA, MSLN, MSN, MST1R, MT4, MTCH1, MTM1, MUC13, MUC16, MUC4, MUC5AC, MUC6, MVP, MX1, MXD1, MXRA8, MYBPC2, MYBPC3, MYC, MYCL, MYD88, MYEOV, MYH14, MYH6, MYL12B, MYL6, MYL6B, MYO15B, MYO18A, MYO1E, MYO5B, MYO7A, MYOM3, MYPN, MYRF, N4BP1, N4BP3, NAB1, NADK, NAGK, NAIF1, NANS, NAPA, NAPG, NAV3, NBL1, NBR1, NCAN, NCCRP1, NCEH1, NCF2, NDEL1, NDFIP2, NDRG3, NDRG4, NDUFC2, NECAP1, NECAP2, NECTIN4, NEDD4L, NEDD8, NET1, NEU1, NEURL1, NEUROG2, NFATC1, NFATC2, NFKB2, NFKBIA, NFKBIB, NFKBIE, NFKBIL1, NGDN, NGEF, NGFR, NHERF1, NHERF2, NHLRC1, NIBAN2, NID2, NIPAL1, NIPAL3, NKD2, NKIRAS1, NKPD1, NKX6-1, NLRP10, NLRP12, NLRP3, NMRK2, NOCT, NOP10, NOS3, NOSIP, NOTUM, NPC2, NPPC, NPR1, NPTX1, NPY4R, NR1D1, NR1D2, NR1H2, NR4A1, NR4A2, NRARP, NRBF2, NRBP2, NRP2, NRXN2, NSFL1C, NSG1, NSMF, NT5C1B, NT5C2, NT5DC4, NT5E, NTN4, NTNG1, NTSR1, NUMB, NUP50, NUPR1, NWD2, NXF1, OAS1, OAS2, OASL, OAZ1, OCA2, OCIAD2, ODC1, OGA, OGT, OLFM1, OLFM2, OPHN1, OPTN, ORM2, ORMDL2, OS9, OSBP2, OSBPL1A, OSBPL2, OSBPL3, OSBPL9, OSCAR, OSGIN1, OSR1, OSR2, OSTF1, OSTM1, OTOF, OTUB1, OTUD1, OTUD5, OVOL1, OXSR1, OXTR, P2RX1, P2RX5, P2RY2, PACSIN3, PADI1, PAF1, PAFAH2, PAM, PANK4, PAQR7, PARD6B, PARP10, PARP12, PARP9, PAX8, PBX4, PBXIP1, PCDH1, PCID2, PCP2, PCSK7, PDCD6, PDCD6IP, PDE10A, PDE2A, PDE4C, PDGFA, PDK2, PDLIM2, PDLIM4, PDLIM5, PDP1, PDRG1, PEA15, PEAR1, PELI1, PER1, PERM1, PERP, PFDN5, PFKFB2, PGM3, PHACTR2, PHF23, PHLDA2, PHLDA3, PHLDB2, PHLDB3, PHOSPHO1, PI16, PI3, PI4K2A, PIAS4, PICALM, PIEZO1, PIGA, PIK3AP1, PIK3CD, PIM1, PIM3, PINK1, PINLYP, PIP4K2A, PIP4K2C, PIP4P1, PISD, PITPNM1, PITPNM3, PITX1, PJA1, PKMYT1, PKP1, PKP2, PKP3, PLA2G15, PLA2G2F, PLA2G4D, PLA2G4F, PLAAT2, PLAT, PLAUR, PLCB2, PLCB3, PLCB4, PLCD1, PLCD3, PLCG2, PLCXD1, PLCXD2, PLCXD3, PLD2, PLD6, PLEC, PLEK2, PLEKHA1, PLEKHB2, PLEKHF1, PLEKHF2, PLEKHG3, PLEKHG5, PLEKHM1, PLEKHM2, PLEKHN1, PLEKHO2, PLIN3, PLIN4, PLK2, PLK3, PLK5, PLPPR5, PLSCR1, PLXNA2, PLXNB2, PMAIP1, PNCK, PNMA1, PNP, PNPLA2, PNPLA6, PNPLA7, PODNL1, PODXL, POLD4, POLG, POLR2L, POMC, POMT1, PORCN, POU2F3, PPARD, PPBP, PPFIA3, PPIF, PPL, PPM1D, PPP1CB, PPP1R11, PPP1R12C, PPP1R13L, PPP1R15A, PPP1R15B, PPP1R16A, PPP1R16B, PPP1R18, PPP1R1C, PPP1R2, PPP1R27, PPP2CB, PPP2R2D, PPP2R5A, PPP2R5B, PPP4R1, PPP6R1, PPT2, PQBP1, PRDM1, PRDM16, PRDM6, PRDX1, PRDX5, PRELID1, PRELP, PRKAB2, PRKCI, PRKCZ, PRLR, PRMT2IP, PRMT5, PRNP, PROSER2, PROX1, PRPF3, PRRG4, PRRT4, PRRX2, PRSS22, PRSS3, PRSS38, PRSS56, PRSS8, PRTN3, PSAP, PSCA, PSD2, PSD4, PSEN1, PSEN2, PSG7, PSMD8, PSORS1C2, PSTPIP1, PTAFR, PTDSS2, PTGDS, PTGES2, PTK2B, PTK6, PTP4A3, PTPRB, PTPRE, PTPRH, PTPRR, PTPRU, PTTG1IP, PUSL1, PVALEF, PXDC1, PYGB, PYGL, PYROXD1, PYY, QRICH1, QSOX1, RAB10, RAB11A, RAB11FIP1, RAB11FIP5, RAB18, RAB1A, RAB27B, RAB32, RAB35, RAB3GAP1, RAB5A, RAB6A, RAB7A, RAB9A, RABL3, RAC1, RAD9A, RAE1, RAF1, RALA, RALB, RALGPS2, RANBP3, RANBP9, RANGAP1, RAP1B, RAP1GAP, RAP1GAP2, RAP2B, RAPGEF2, RAPGEF3, RARG, RASA2, RASA3, RASAL2, RASD1, RASGEF1B, RASGRP2, RASSF1, RASSF7, RB1CC1, RBM18, RBM22, RBM38, RBM39, RBM42, RBP4, RBP7, RCE1, RCOR1, RCOR2, RDH13, REEP1, REEP3, RELA, RELB, RELT, RESF1, RETREG3, RETSAT, RFNG, RGCC, RGL2, RGMB, RGS2, RGS20, RGS9, RHBDF1, RHOB, RHOC, RHOD, RHOF, RIC8A, RIMS2, RIMS3, RIN1, RING1, RIOK3, RIPK1, RMND5A, RNF10, RNF103, RNF11, RNF114, RNF144A, RNF149, RNF182, RNF185, RNF19A, RNF19B, RNF207, RNF223, RNF39, RNF6, RNH1, ROBO4, RP2, RPL36AL, RPS6KA4, RPS6KA5, RPS6KB2, RRAD, RRAGD, RRAS, RRBP1, RSAD2, RSRC2, RSRP1, RTL8C, RTN4, RTN4R, RUNDC1, RUSC1, RUSC2, RXRA, RXRB, S100A10, S100A11, S100A13, S100A14, S100A16, S100A6, S100A7, S100A9, S100P, S1PR1, SACK1A, SACK1G, SACK1H, SAMD11, SAMD9, SAMD9L, SAP18, SAP30BP, SAR1A, SASH1, SAT1, SAV1, SBDS, SBF1, SBNO2, SBSN, SCAMP2, SCEL, SCN4A, SCNN1B, SCNN1D, SCNN1G, SCRIB, SCUBE1, SCYL2, SDC1, SDC4, SDCBP, SDCBP2, SDF2, SDF4, SDHA, SDR9C7, SEC14L2, SEC24C, SECISBP2L, SEL1L3, SELENOS, SEMA3B, SEMA3C, SEMA3G, SEMA7A, SERINC1, SERINC3, SERPINA1, SERPINB1, SERPINB2, SERPINB5, SERPINB6, SERPINB7, SERPINE1, SERPINE2, SERTAD1, SERTAD3, SESN2, SETD7, SETX, SF3B4, SFN, SFR1, SFXN3, SGK1, SGMS2, SGPP1, SH2D2A, SH2D3A, SH2D4A, SH3BGRL3, SH3BP2, SH3BP5L, SH3D19, SH3GLB2, SH3PXD2A, SH3TC1, SH3TC2, SHARPIN, SHISAL1, SHLD2, SIAH2, SIGIRR, SIK1, SIPA1L3, SIRT6, SIRT7, SLAMF7, SLAMF9, SLBP, SLC12A4, SLC12A6, SLC16A1, SLC17A7, SLC20A2, SLC25A22, SLC25A25, SLC25A38, SLC25A4, SLC25A47, SLC26A2, SLC26A7, SLC27A4, SLC28A3, SLC29A4, SLC2A3, SLC30A2, SLC35A3, SLC35E4, SLC35F3, SLC37A2, SLC38A3, SLC38A8, SLC39A4, SLC3A2, SLC44A2, SLC44A4, SLC52A2, SLC61A1, SLC66A1, SLC66A2, SLC6A11, SLC6A19, SLC6A3, SLC6A6, SLC6A8, SLC75A1, SLC7A5, SLC7A6, SLC8A2, SLC8B1, SLC9A2, SLC9A3, SLCO2A1, SLCO4A1, SLCO5A1, SLFN5, SLK, SLMAP, SLPI, SLU7, SMAD7, SMAP1, SMCR8, SMG5, SMIM13, SMIM24, SMIM29, SMPD1, SMPD3, SMS, SMTN, SMURF1, SMURF2, SNAI1, SNAI2, SNAPC1, SNAPC2, SNRK, SNRNP35, SNX12, SNX16, SNX21, SNX25, SNX3, SNX6, SNX8, SNX9, SOAT1, SOCS1, SOCS3, SOCS5, SOCS6, SOST, SOWAHC, SOX13, SOX15, SOX18, SOX7, SOX8, SP100, SP6, SPAG1, SPAG9, SPATA2L, SPHK1, SPIB, SPINK1, SPINK5, SPINK6, SPINT2, SPIRE1, SPMAP2, SPON2, SPPL2A, SPRR1B, SPRR2E, SPRR3, SPRY2, SPRY4, SPRYD3, SPSB1, SPTLC2, SPX, SQSTM1, SREK1IP1, SRGN, SRP14, SRPK3, SRSF5, SSC5D, SSH3, SSR3, SSUH2, ST3GAL1, ST3GAL4, ST6GALNAC5, ST6GALNAC6, STAT1, STAT2, STAT6, STC2, STEAP4, STK10, STK11IP, STK17A, STK17B, STK24, STK3, STMN3, STPG1, STRA6, STRIP1, STRIP2, STS, STX11, STX12, STX1A, STX3, STX5, STYK1, SUCLA2, SUGP1, SULT2B1, SUN1, SUN3, SUPT5H, SUPT7L, SUSD6, SWT1, SYBU, SYF2, SYNC, SYNE1, SYNJ2, SYNPO2L, SYT5, SYTL3, TACSTD2, TAF13, TAF7, TAMALIN, TAOK2, TAP1, TARS3, TAS1R3, TAX1BP1, TBC1D12, TBC1D2, TBC1D20, TBC1D23, TBKBP1, TBX2, TCAIM, TCEA2, TCHHL1, TCHP, TCIRG1, TCN2, TCP11L2, TDRD7, TDRD9, TEAD3, TECPR1, TECTA, TEF, TENT5A, TENT5B, TEPSIN, TERF2IP, TES, TFAP2C, TFE3, TFEB, TFG, TFIP11, TFPI2, TFPT, TGFA, TGFB1, TGFBI, TGFBR3, TGIF1, TGM1, TGM5, TH, THAP3, THAP4, THBD, TIAM1, TICAM1, TIGAR, TIGD6, TIMP1, TIMP2, TIMP3, TIPARP, TJAP1, TJP1, TJP2, TLN2, TM2D2, TM4SF1, TM4SF19, TMBIM1, TMBIM6, TMC6, TMC7, TMC8, TMCC1, TMEM11, TMEM120A, TMEM120B, TMEM167A, TMEM200A, TMEM259, TMEM40, TMEM50A, TMEM59, TMEM79, TMEM80, TMEM86A, TMF1, TMOD1, TMOD3, TMPRSS11E, TMPRSS4, TMSB10, TMUB2, TNFAIP1, TNFAIP2, TNFAIP3, TNFRSF10A, TNFRSF12A, TNFRSF18, TNFRSF25, TNFRSF8, TNFSF9, TNIP1, TNIP2, TNK2, TNNC1, TNNT1, TNS1, TNS4, TNXB, TOB1, TOLLIP, TOM1, TONSL, TOR1AIP1, TOX4, TP53BP2, TP53I13, TP53INP1, TPD52L2, TPI1, TPM4, TPMT, TPPP, TPRA1, TPRG1L, TPRN, TPRX1, TPSAB1, TPSB2, TPSD1, TPT1, TRAF1, TRAF6, TRAFD1, TRAK1, TRAPPC3, TRARG1, TRH, TRIB1, TRIM11, TRIM21, TRIM26, TRIM29, TRIM36, TRIM39, TRIM4, TRIM47, TRIM63, TRIM7, TRIM8, TRIP10, TRMT61A, TRNP1, TRPM2, TRPM4, TRPV3, TSC22D2, TSC22D4, TSLIG2, TSPAN1, TSPAN3, TSPAN31, TSPO, TSSC4, TTC7A, TTC9, TTPAL, TUBA1C, TUBA4A, TUBB2A, TUBB2B, TUBB4B, TUFT1, TWF1, TXK, TXN, TXNRD1, TXNRD2, TYK2, TYRO3, UAP1, UAP1L1, UBA1, UBA6, UBALD2, UBAP1, UBC, UBE2D3, UBE2H, UBE2J2, UBE2R2, UBL3, UBN1, UBXN6, UBXN8, UFM1, UHMK1, ULBP1, ULBP2, ULK1, UNC13A, UNC13D, UNC5B, UPK3B, UPP1, URGCP, USF1, USF2, USH1G, USP16, USP38, USP43, USP53, UTP25, UVRAG, VAMP3, VAMP8, VARS2, VASN, VASP, VAT1, VAV1, VCAN, VDAC2, VENTX, VEZT, VGF, VILL, VIPR2, VPS11, VPS26C, VPS28, VPS37C, VPS39, VPS50, VPS72, VRK3, VSIG10, VSIG10L, VSIR, VSTM5, VWA1, VXN, WARS1, WASHC4, WBP2, WDR1, WDR13, WDR44, WDR45, WDR47, WDR48, WFDC12, WFDC3, WFDC5, WFIKKN2, WHR1, WIPF2, WIPI2, WNT1, WNT11, WNT3A, WNT4, WNT5B, WNT7A, WNT9A, WSB1, WSB2, WWC1, WWP2, XBP1, XDH, XIRP1, YARS1, YBX3, YIPF1, YIPF3, YIPF4, YIPF5, YJU2B, YKT6, YOD1, YPEL2, YPEL3, YPEL5, YTHDC1, YWHAZ, YY1AP1, ZBED2, ZBTB1, ZBTB38, ZBTB40, ZBTB42, ZBTB43, ZBTB46, ZBTB7B, ZBTB7C, ZCCHC12, ZCCHC8, ZCCHC9, ZDHHC9, ZEB1, ZER1, ZFAND2A, ZFAND2B, ZFAND6, ZFP36, ZFP36L1, ZFP36L2, ZFTA, ZFTRAF1, ZFYVE1, ZFYVE27, ZGPAT, ZHX1, ZMAT2, ZMAT5, ZNF136, ZNF143, ZNF165, ZNF185, ZNF207, ZNF212, ZNF274, ZNF324, ZNF329, ZNF335, ZNF367, ZNF394, ZNF398, ZNF426, ZNF444, ZNF503, ZNF524, ZNF530, ZNF562, ZNF57, ZNF598, ZNF600, ZNF611, ZNF622, ZNF672, ZNF707, ZNF710, ZNF784, ZNF823, ZNF83, ZNF841, ZNF844, ZNFX1, ZNHIT1, ZPR1, ZRANB1, ZSCAN22, ZSWIM8
Column: NIHMS1529083-supplement-4.xlsx-Chandran-Unnamed_6; NIHMS1529083-supplement-4.xlsx-Kumar_Quigley-Unnamed_6
Caption: and to 943 genes upregulated in metastatic prostate cancer (P < 0.0001; Fig. 6f, **Supplementary Table S2**)

Genes (164): ACTN4, ACTR3, ADAMTS1, ADI1, ADIPOR1, ANO1, ATF6, ATL3, ATP8B2, CAB39, CAB39L, CAMK2N1, CARS2, CGNL1, CHPF2, CLIC3, CLIP4, CLU, CMKLR2, CNST, COQ10B, CORO1C, CSRNP1, CXXC1, CYB5R2, CYBRD1, DACT3, DDR2, DMKN, DPH3, DSC2, DYNC1LI2, ECE1, EFHD2, ELOVL1, EPB41L5, EPS8L2, ERBB3, ESYT2, EXOC1, FAT3, FBXL3, FER, FERMT1, FGD6, FMNL2, FOXO4, GALNT12, GATA5, GLI2, GLTP, GNPTG, GOLGA7, GPR176, GTF2IRD1, GTPBP2, HDLBP, HPCAL4, HSPB8, HTRA3, ITGA2, KIF13A, KLF3, KLF4, KLF6, LARP6, LDLRAP1, LIMS2, LMF1, LMTK2, LRRFIP1, LYNX1, MAP3K6, MAP7D1, MBP, MGAT4A, MGLL, MISP, MOB3C, MTCH1, MUC16, NAGK, NDFIP2, NDRG3, NECAP2, NEDD4L, NFATC2, OCIAD2, OSBPL3, PARP12, PHACTR2, PHF23, PHLDB2, PITPNM3, PKP1, PLEK2, PLEKHF1, PNCK, PNPLA7, POMT1, PPP1R2, PRMT5, PRRX2, PSD2, PSD4, PSEN1, RAB11FIP1, RAB3GAP1, RASD1, RBM18, RBM22, RGCC, RGMB, RIPK1, RUNDC1, SAP30BP, SCAMP2, SERINC3, SETD7, SGMS2, SH3BGRL3, SH3D19, SH3GLB2, SH3PXD2A, SHLD2, SIGIRR, SLC25A25, SLC44A2, SLMAP, SLU7, SMURF2, SNX21, SOAT1, SOCS3, STAT2, STK24, SWT1, SYNPO2L, TAMALIN, TBC1D12, TCHP, TEF, TENT5B, TGFBR3, THAP4, TMBIM1, TMEM120A, TMUB2, TNS1, TRIB1, TRPM4, UBAP1, UBE2J2, URGCP, USP53, VAT1, VRK3, WDR44, WWP2, YPEL5, YTHDC1, ZGPAT, ZRANB1, ZSWIM8
Column: NIHMS1529083-supplement-4.xlsx-Chandran-Unnamed_7
Caption: and to 943 genes upregulated in metastatic prostate cancer (P < 0.0001; Fig. 6f, **Supplementary Table S2**)

Genes (765): ABCB4, ABCC9, ABI3, ABO, ABTB1, ACAN, ACP5, ADAM15, ADAM17, ADAMTS14, ADAMTS2, ADAMTS5, ADAMTS7, ADAMTS9, ADAT3, AFF2, AHR, AHSP, AKAP8L, AKR7A3, ALAS2, ALDH3B1, ALDH4A1, ALG1, ALG13, ALKBH4, ALPL, AMN, ANGPT4, ANKMY1, ANKRD33B, ANPEP, AOAH, AP4S1, APBB1IP, APLNR, APOBEC3A, APOE, APP, AQP1, ARAP1, ARHGAP27, ARHGAP30, ARHGEF10, ARHGEF6, ARL11, ARL4D, ARMC2, ARRDC2, ASGR2, ATG7, ATP6V0D2, AZU1, BCL6B, BDKRB2, BEND6, BGN, BIN2, BMP1, BMP2, BMP8A, BMP8B, BMPER, BTK, BTNL9, C11orf87, C1QTNF1, C1orf74, C5AR1, CA13, CALCR, CALCRL, CAPN10, CAPN11, CAPN8, CAPNS2, CARD6, CASP12, CASP5, CAT, CAVIN3, CBLB, CCBE1, CCDC144A, CCDC57, CCDC8, CCDC88B, CCN1, CCN6, CCNL1, CCR1, CCRL2, CD163, CD200, CD248, CD300C, CD300E, CD300LF, CD33, CD34, CD36, CD40, CD58, CD68, CD84, CD93, CDA, CDC37, CDH11, CDH15, CDH23, CDH5, CDRT4, CEACAM20, CEACAM21, CEBPE, CEMIP2, CERCAM, CETP, CFH, CHAD, CHI3L1, CHST13, CHST3, CHST6, CHST7, CHSY3, CIMIP2B, CISH, CLEC11A, CLEC14A, CLEC1A, CLEC3B, CLEC4E, CLIP2, CLK2, CLU, CNRIP1, COL11A1, COL12A1, COL15A1, COL16A1, COL17A1, COL18A1, COL1A1, COL1A2, COL27A1, COL3A1, COL4A1, COL4A2, COL5A1, COL5A2, COL5A3, COL6A1, COL6A2, COL6A3, COL8A1, COL8A2, COLQ, COX7A1, CPA3, CPM, CPN2, CPOX, CPVL, CPXM1, CRHBP, CRIP1, CROCC, CRTAC1, CRYAB, CSF1R, CSF2RA, CSF3R, CSPG4, CST3, CTNS, CTRL, CTSK, CXCL14, CXCL16, CYBC1, CYBRD1, CYGB, CYP27A1, CYP4F12, CYP4V2, CYTH4, CYYR1, DCHS1, DEAF1, DIPK1C, DIPK2B, DLX3, DLX5, DLX6, DMP1, DNAH1, DNAH6, DNAJC15, DNASE1L3, DOCK2, DOK1, DPEP2, DPT, DPYD, DRD1, DSC2, DUSP15, DUSP6, DYNC1I1, DYSF, E2F4, EAF2, EBF1, EBF3, ECM2, ECSCR, EDC4, EDIL3, EDNRA, EFEMP2, EGFL7, ELANE, ELOVL7, EMILIN1, EMP1, EMP3, ENG, ENPEP, ENPP1, ENPP2, ENTPD1, ENTPD4, EPB41L2, EPB42, EPHA2, EPHB4, ERMAP, ESAM, ETS1, FAM107A, FAM20A, FAM20C, FAM53B, FAM78A, FAR2, FAT4, FBF1, FBLN1, FBXL8, FBXO40, FCN1, FCN3, FERMT3, FEZ1, FGD2, FGD5, FGF7, FGFBP2, FGFR2, FGR, FHOD1, FLT4, FMNL3, FMO3, FMO4, FN1, FNDC1, FOS, FPR1, FRMD6, FST, FUT4, FYN, GABRA5, GALNS, GALNT5, GATD1, GBGT1, GCDH, GDF10, GDNF, GFRA2, GIMAP1, GIMAP6, GIMAP8, GIPR, GJA1, GJA4, GJA5, GLDN, GLI3, GLT1D1, GLT8D2, GLTPD2, GMFG, GMIP, GNA15, GNG11, GNGT2, GON4L, GP2, GPIHBP1, GPR153, GPR61, GPR88, GPX7, GRAP, GRAP2, GRIN2A, GSDMC, GSTP1, GTF2E2, GYPA, GYPB, GYPC, H3C12, H4C9, HAPLN4, HBA1, HBA2, HBB, HBD, HBEGF, HBM, HCK, HCLS1, HDAC7, HECW2, HEG1, HEMGN, HEMK1, HEY2, HK3, HLX, HMBS, HMCN1, HOOK2, HSPB2, HSPG2, HTRA1, HYAL1, HYAL2, IBSP, ICOSLG, IFITM5, IGFBP4, IL1RN, IL21R, IL3RA, INF2, IRAK2, IRAK3, IRX1, IRX6, ITGA10, ITGA5, ITGAX, ITGB3, ITGBL1, ITPR2, ITPRIP, ITPRIPL1, JAML, JDP2, JUNB, KCNA1, KCNH7, KCNJ15, KCNJ8, KCNK2, KCNK6, KCNK7, KCNMB1, KCNQ1, KHDC4, KIF13B, KIF17, KIFC3, KLHL6, KRT1, KRT13, KRTAP5-9, LAMA4, LAMB1, LAT, LAT2, LCN2, LEF1, LEPR, LGALS1, LGALS9, LGI4, LILRA1, LILRB2, LILRB3, LILRB5, LMF1, LMNA, LPAR1, LPAR4, LPL, LRG1, LRRC15, LRRC18, LRRC55, LSP1, LST1, LTB4R2, LTBP3, LY6E, LYL1, LYVE1, M6PR, MAD1L1, MAF, MAMDC2, MAML2, MAN2C1, MAP1A, MAP4K4, MAP6D1, MAPK15, MAPK8IP3, MARK3, MATN3, MCAM, MDFIC, MEFV, MEPE, MFNG, MGAM, MICAL3, MMP13, MMP14, MMP19, MMP2, MMP9, MMRN2, MRC2, MT1H, MTG1, MXRA5, MXRA8, MYCN, MYCT1, MYL3, MYL4, MYO10, MYO1F, MYO9B, NAB2, NBAS, NCF1, NCF2, NCF4, NEK1, NFATC1, NFATC2IP, NFE2, NID1, NINJ2, NKAIN3, NKAPL, NLRP1, NNMT, NOS2, NOTCH1, NPL, NPR3, NRGN, NRP2, NT5E, NTRK2, NVL, OLFML2A, OLFML2B, OLFML3, OMD, OSBP2, OSBPL10, OSM, OSMR, OXER1, P2RX7, PADI4, PAEP, PALMD, PAPPA, PARD6G, PCDH12, PCDH17, PCNX2, PCOLCE, PCSK5, PCSK6, PDE2A, PDGFB, PDGFRB, PDZRN4, PGF, PGLYRP1, PHEX, PHKG1, PHKG2, PHLDA3, PHOSPHO1, PIGQ, PLAC9, PLBD1, PLCG1, PLEKHA4, PLEKHM1, PLEKHO2, PLIN5, PLPP7, PLXNA1, PLXND1, PNMA8B, PODNL1, POGLUT3, POU5F1B, PPM1F, PPOX, PPP1R14A, PRKAR1B, PRKCB, PRMT2IP, PRND, PROS1, PRPF38B, PRR5, PRR5L, PRRX1, PRRX2, PRSS23, PRSS35, PSPC1, PSTPIP1, PSTPIP2, PTGDR, PTH1R, PTPN22, PTPN7, PTPRD, PYGM, PZP, QPCT, RAB31, RAB34, RAB38, RAB3IL1, RAB40AL, RAB43, RAPGEF4, RARA, RARRES1, RASA3, RASGRF2, RASGRP4, RASIP1, RASSF7, RBM19, RBP7, RCSD1, REEP4, REEP6, RELT, RFLNB, RFTN1, RGL1, RGL4, RGS18, RGS3, RHBDL2, RIN3, RIPK3, RIPOR3, RND1, RNF128, RNF166, ROBO4, RRP12, RTN4RL1, RUNX2, S100A4, S100P, S1PR3, SAMD14, SATB2, SCARA3, SCARA5, SCARF1, SCN2B, SDCCAG8, SEC16B, SECTM1, SELENOP, SEMA6C, SEMA7A, SENP7, SERINC5, SERP2, SERPINA3, SERPINF1, SERPINH1, SGCG, SH2B3, SH2D3C, SH3BP2, SH3BP5, SH3PXD2B, SH3RF3, SHE, SHROOM1, SHROOM4, SIGLEC1, SIGLEC15, SIGLEC5, SIGLEC9, SIPA1, SLC11A1, SLC13A5, SLC16A5, SLC17A9, SLC1A1, SLC1A3, SLC20A1, SLC22A8, SLC23A1, SLC2A3, SLC36A2, SLC37A2, SLC38A10, SLC39A11, SLC39A14, SLC43A3, SLC4A1, SLC6A20, SMAD6, SMG1, SMG6, SMPD3, SNAI2, SNCA, SNED1, SNRNP70, SNRPN, SOFU1, SOST, SOX17, SOX18, SOX7, SP7, SPARC, SPATA18, SPDYE3, SPG7, SPI1, SPOCD1, SPP1, SPRED1, SPSB3, SPTA1, SPTB, SRPX, SRPX2, SSH3, SSTR2, ST3GAL2, STAB1, STAT3, STING1, STOM, SUSD5, SVEP1, TAF1C, TAMALIN, TAOK2, TAS2R14, TAS2R5, TBXAS1, TEDDM1, TF, TFAP2E, TFEC, TFR2, TGFB1, TGFB3, TGFBI, TGFBR2, THBS1, THY1, TIA1, TIE1, TM4SF19, TMC1, TMEM106A, TMEM119, TMEM132C, TMEM37, TMEM40, TMPRSS4, TNC, TNFRSF10A, TNFRSF10C, TNFRSF1B, TNFSF11, TNN, TNS3, TOP3B, TP63, TPSAB1, TRADD, TRPC6, TRPV2, TRPV4, TSPAN11, TSPAN18, TSPAN4, TSPAN9, TSPYL6, TTC23, TTYH2, TUBB6, TWIST1, TWIST2, TYK2, UACA, UBXN8, UHRF2, UNC13D, UNC5B, UNC5D, UPK3A, UPP1, UTY, VAMP5, VCAM1, VCAN, VDR, VIM, VIT, VMO1, VSIR, VWCE, WDFY4, WFDC1, WIPF1, XPNPEP2, ZBTB46, ZDHHC14, ZEB1, ZFAND2B, ZFR2, ZFYVE1, ZFYVE16, ZIC1, ZNF135, ZNF333, ZNF366, ZNF69, ZNF862, ZYX
Column: NIHMS1529083-supplement-4.xlsx-Kumar_Quigley-Unnamed_1; NIHMS1529083-supplement-4.xlsx-Kumar_Quigley-Unnamed_5
Caption: and to 943 genes upregulated in metastatic prostate cancer (P < 0.0001; Fig. 6f, **Supplementary Table S2**)

Paper: PMC6639130 (part 2 of 3)
